Paper: PMC4591729
Source: Rummagene, which extracts columns of genes from supplementary tables. Genes are given as human symbols even where the study used another organism, and not in the table's order.

Column: 13104_2015_Article_1474.nxml--Sample
Caption: microsatellite supported by the highest number of reads was confirmed by capillary electrophoresis (Table **3**)  Evaluation through capillary electrophoresis of eight monomeric SSR loci across nine cpDNA genotypesG1G2G3G4G5G6G7G8G9
Genes (6): C6orf47, CLIC1, PRB3, MSH5, GPANK1, BAG6
